Gene lists read by software from the paper's tables and supplementary files (Rummagene). Names were converted to human gene symbols, whatever the organism studied; row order is not kept.

Genes (13): RNF139 OGG1 MET CHEK2 PBRM1 CDC73 FLCN BAP1 FH HNF1B PTEN VHL HNF1A
Column: 11934_2025_Article_1276.nxml-Table_2-Gene

Genes (5): PEBP1 PLIN2 VEGFA CA9 HAVCR1
Column: 11934_2025_Article_1276.nxml-Table_3-Biomarker

Paper: PMC12106551
